Gene lists read by software from the paper's tables and supplementary files (Rummagene). Names were converted to human gene symbols, whatever the organism studied; row order is not kept.

Genes (5): GTPBP1 CD36 GP6 GP2 GP5
Column: ijgm-16-2255.pdf-2-Unnamed_0; ijgm-16-2255.pdf-3-Unnamed_0; ijgm-16-2255.nxml--Unnamed_0
Caption: 74.1 [70.4–77.0]; negative predictive value, 73.34 [70.6–77.9]; and accuracy, 84.57 [81.8–89.88]. As described in **Table 4**  Evaluation of Agreement in Diabetic Retinopathy (DR) Between General Practitioners (GP) and OphthalmologistsGP1GP2GP3GP4GP5GP6Average

Paper: PMC10255608
